Paper: PMC6559946
Source: Rummagene, which extracts columns of genes from supplementary tables. Genes are given as human symbols even where the study used another organism, and not in the table's order.

Column: main.nxml--Zinc_Fingers_known_to_be_degraded_in_cells
Caption: teratogenicity in humans. The ability of different thalidomide analogues to degrade different ZF-containing proteins (**Table 1**)  Zinc Finger domain-containing proteins known to be degraded in cells. Data was assembled from the work of Thoma and co-workers [54] and Ebert/Fischer and co-workers [58]IKZF3IKZF1ZFP91SALL4ZNF692ZNF276ZNF827ZNF653GZF1ZNF98
Genes (10): GZF1, IKZF1, ZFP91, ZNF827, SALL4, ZNF653, ZNF98, ZNF692, ZNF276, IKZF3
